Paper: PMC6240117
Gene lists read by software from the paper's tables and supplementary files (Rummagene). Names were converted to human gene symbols, whatever the organism studied; row order is not kept.

Column: 41598_2018_35127_MOESM1_ESM.docx-0-Different_peak_expression_for_left_and_right_AA
Caption: the network, PITX2 is related with FGF8, which has an inhibitory effect (Supplementary Fig. **S1**)  Supplementary Material
Genes (16): ACTA2, VCL, MMP2, CDH5, TBX1, ANGPT1, TIMP3, HAND2, FBN1, ANGPT2, HOXA3, FN1, CASP3, ELN, NOS3, SHH

Column: 41598_2018_35127_MOESM1_ESM.docx-1-Gene
Caption: the network, PITX2 is related with FGF8, which has an inhibitory effect (Supplementary Fig. **S1**)  Supplementary Material
Genes (19): CDH5, EDN1, ANGPT2, FBN1, ACTA2, GAPDH, TBX1, ANGPT1, HHEX, FN1, VCL, CASP3, SHH, FGF8, TIMP3, NOS3, HOXA3, HAND2, MMP2
